Gene lists read by software from the paper's tables and supplementary files (Rummagene). Names were converted to human gene symbols, whatever the organism studied; row order is not kept.

Genes (8): ACTB, DUSP1, DUSP3, DUSP4, MAP2K2, MAP3K2, MAPK9, MAPKAPK2
Column: KCCY_23_2335051.nxml-Table_1-mRNA

Genes (7): DUSP1, DUSP3, DUSP4, MAP2K2, MAP3K2, MAPK9, MAPKAPK2
Column: KCCY_23_2335051.nxml-Table_2-Unnamed_1; KCCY_23_2335051.nxml-Table_3-Unnamed_0; KCCY_23_2335051.nxml-Table_5-Protein

Paper: PMC11174132
